Paper: PMC7688965
Source: Rummagene, which extracts columns of genes from supplementary tables. Genes are given as human symbols even where the study used another organism, and not in the table's order.

Column: 41467_2020_19783_MOESM6_ESM.xlsx-HEK_Proteasome-Gene_names
Caption: out by an affinity purification strategy targeting the RP protein S5a (human gene name PSMD**4**)  Supplementary Data 4
Genes (532): PDIA6 EWSR1 CFL1 TUBA1C TRIM28 PDIA3 SFPQ SNX6 EIF3I RPL30 RPA1 CAPZA1 FUS RPS4X DDX1 PPIB RPS9 RAB11A RPAP3 PAAF1 PSMG1 COPS7B RPL35A ANP32B SRSF7 RBM39 KHDRBS1 EIF4B RPS27A TM9SF2 ATP5PO PPP2R1A RAB6A BABAM2 PDHA1 RPLP1 EIF1AX PDHB NIPSNAP1 PSMD2 STRAP GPS1 RPS24 DESI1 LMNB1 H4C1 HSP90B1 HSD17B4 EEF1A1 SF3B3 GOSR1 PYCR1 BSG EEF1D ABRAXAS1 PSMD10 ATXN3 SQSTM1 HSP90AA1 RPL10 RCN2 MAP4 ALYREF RPS7 LEO1 SNRPN CEP85 RPS23 SAFB RPS16 HERC2 CAPZB RAD23B GLRX3 USP28 YWHAZ SF3A1 DCAF1 UBQLN4 RPL32 CUL4B RPL4 RPL34 ABRAXAS2 TUBB EPN1 KARS1 USP7 PSMC2 RPL13 RBM4 HNRNPR CSE1L SARNP YWHAQ UIMC1 CCT4 HNRNPD COPS7A RPS10 SNRNP200 HNRNPF YWHAH RPS8 PSME1 CSNK2A1 CAPRIN1 SET PCBP2 RAE1 TUFM HNRNPH1 RAB14 COPS8 LANCL1 PCBP1 DDX17 EIF3B PITHD1 RAN PSME3 RPS15A ELOC TRAFD1 USP37 EIF3J COPB2 RPL5 EEF2 HSPA1B HNRNPA2B1 CTTN USP15 PTMA RTCB RPL22 NONO EIF3M PAF1 PPP4R1 HCFC1 RPS6 CUEDC2 MYL12A RPS18 ILF3 ELAVL1 RPL23 PYCR2 LARS1 NUMA1 DARS1 SMC4 BTF3 VDAC2 RUVBL2 OGT POLR2E MINDY3 PSMB5 RBBP4 EIF6 USP25 SERBP1 ADRM1 PCNA EIF3G PSMD6 TMED10 CKAP5 SND1 MYL6 ERC1 CCT5 SKP1 PSMA6 DCTN2 RPRD1A PSMA4 AIMP1 FASN MYH10 SLC25A5 RPS3A RCC1 RPL12 ATP5F1A HIP1 DYNLL1 RPS25 HNRNPM PSMD13 ZC3H15 PTGES3 STIP1 HECTD1 RPL31 XRCC5 KCNAB2 PSMC6 RPL38 GCC2 PSMC1 EIF4A3 COPS2 RPS13 RPL27 PSMB3 EEF1G PRPF19 HADHA GLG1 NIPSNAP2 VPS13C PHGDH RPL3 EIF2S3 ANP32A DIS3 PSMD11 RPS27 RPS12 VCPIP1 AP2A2 RPL23A DNAJC7 RPS19 YWHAG CCT8 GMNN COPB1 RAB1B RPS5 UBAP2L EEF1B2 TRMT10C HSPD1 EIF3C FAF1 GNB1 TXNL1 EIF3L RPL27A SSB TPM3 BABAM1 SRRT CORO1C LRPPRC TP53BP1 CALM2 BTBD2 GOLM1 PSMD4 BRCC3 SPAG5 SNRNP70 RPL18 RPLP0 RPS20 RPL14 FARSA SHMT2 TARDBP PSMD9 C1QBP PSMD7 NUCLEOLIN MYBBP1A DSP RACK1 SRSF3 TUBA1B AKIRIN2 PSMB1 EFTUD2 CCT2 RPS17 RPS2 AIMP2 TLN1 PSMB4 RAB5C TCP1 KPNA2 NFS1 MORC3 CUL3 NUDC RPL24 SNRPD1 RPL15 UBE3C FYCO1 SKIC8 ARCN1 HNRNPA0 RANGAP1 RPN1 VIM GOLIM4 RPS11 RPA2 CCT6A TIMM13 PSMC3 PRKCI UBA1 NPM1 EIF4G2 PARP1 UBR4 TP53 PSMC4 PSMD8 NISCH UCHL5 UBL7 LARP1 RPL13A RBM14 SNX2 SF3A3 AP2B1 EIF2S2 COPE COPA AP2M1 DDB1 ABHD10 FLNA SYNCRIP UBE3A SERPINH1 GLUD1 EPRS1 RTRAF RPSA RPS21 AP2A1 YBX1 ZFAND2B PSMB2 YWHAB PIH1D1 RAB2A SNRPD2 RPS14 MYH9 HNRNPA1 COPS6 UBQLN1 CALU AIFM1 API5 HUWE1 CAP1 CEP55 IRS4 DNAJB2 EIF3F FREM2 GTF2I CUL2 EIF3A CENPF CLIC1 EIF4G1 PSMB7 HDLBP PSMA2 KEAP1 USP14 VARS1 DNAJA2 PSMA1 G3BP1 TBC1D4 ECPAS ACLY PRPF8 FARSB RPS3 CBR1 PPP1CA SBSN PSME2 HNRNPAB COPS4 RPS26 SF3B1 G3BP2 PHB1 RBMX PSMD12 U2AF2 RAB10 HSPA8 RBM8A RAB7A RPL17 CCDC92 PSMA5 USP13 HSP90AB1 RPL9 BAG6 ATP1A1 YWHAE CKB RAVER1 PA2G4 PSMD3 DDX21 RPL6 BUB3 PABPC1 CCT3 RAB1A KPNB1 PSME4 CNPY2 ILF2 BTBD1 SRSF1 MATR3 DDX39B SNRPF SF3B2 ERH RANBP2 HNRNPK DHX9 GSTP1 CACYBP HNRNPU NAP1L1 GOLGB1 KTN1 EIF3D ATP5F1B TIMM44 SPTBN1 USP5 MAPRE1 RHOA LIMA1 HSPA5 DNAJA1 CALR MFAP1 SRP68 RPL11 IPO5 RARS1 H2AC14 TRAP1 HSDL2 GALNT2 EIF4A1 RPL8 RBBP7 MYL6B STAT1 FAM3C RPL21 LYAR PSMA3 IGF2BP1 DCD RPL18A RPL36 SRPK1 SMC1A DDX5 HNRNPDL PSMD1 NAPA RPL7A NPLOC4 RAB8A GAPDH RPL7 RPL28 SNRPD3 CLTC CCT7 UBQLN2 ABCF2 RGPD5 UFD1 CCDC6 DDX3X H2BC26 EIF5A DOCK7 HDGF IARS1 VCP BCAP31 GOLGA2 SGTA PTBP1 UBE2A EPS15 EIF2S1 XRCC6 TAX1BP1 PPP4C RPL26 SCP2 COPS5 SSBP1 KCMF1 PSMD14 RPLP2 COPS3 PSMC5 DBN1 RPS15 HNRNPL PSMB6 RPL10A EIF3E RPL19 PSMA7 CUL1 RUVBL1 DYNC1H1 EIF3H CANX HNRNPA3

Column: 41467_2020_19783_MOESM6_ESM.xlsx-HEK_Proteasome-Unnamed_20
Caption: out by an affinity purification strategy targeting the RP protein S5a (human gene name PSMD**4**)  Supplementary Data 4
Genes (29): DDX3Y UBB HSPA1A GLUD2 RGPD8 H2BC21 SNRPB BAG6 ECPAS RPL10L TUBA4A GNB2 HNRNPA1L2 EIF3CL CALM1 RBMXL1 EIF5AL1 CSNK2A3 SETSIP MYL12B RAB11B RPL17-C18orf32 EIF1AY ATP1A3 RPS10-NUDT3 EIF2S3B RHOC RBM4B H2AC12

Column: 41467_2020_19783_MOESM6_ESM.xlsx-HEK_Proteasome-Unnamed_21
Caption: out by an affinity purification strategy targeting the RP protein S5a (human gene name PSMD**4**)  Supplementary Data 4
Genes (6): H2AJ MYL9 H2BC3 ATP1A2 EIF5A2 UBC

Column: 41467_2020_19783_MOESM6_ESM.xlsx-HCT_Proteasome-Gene_names
Caption: out by an affinity purification strategy targeting the RP protein S5a (human gene name PSMD**4**)  Supplementary Data 4
Genes (1109): DSP RANBP1 PCNA CCDC50 EIF4G2 KIF5B RALY DDX20 ZC3H11A MORC3 EIF4A1 CEP55 SFPQ VCL ITGA3 CLIC4 ACAD9 PHLDB2 TOMM22 AARS1 PALLD EIF2S2 GNG5 EBP RAB1A DST S100A11 HNRNPK HNRNPH1 DNMT1 RTN4 RPL10A MTREX GAK KARS1 COPS5 ATP5F1A DDX21 SND1 PSMB1 EMG1 DARS1 PSMD6 PSMB4 G3BP1 SIPA1 UBE2N NAP1L1 AP3M1 CFL2 SNRPA ACTN4 SRSF1 RBMX NSUN2 USP5 AP2M1 EIF3M FARSA PDCD6IP RPL28 LAD1 NUDT21 STOML2 JUP MAGOH SMC1A PSMB3 CROCC HDLBP RPS23 KIF23 UBQLN2 CAMK2G TMEM33 NUDC CUL4B DNAJC7 RAD23B RPS27A ANXA5 RPL12 SSBP1 CORO1A HLA-B GNG12 EEF1A1 DIS3 SNX6 RBM25 OCIAD1 TMX1 WDR11 ENO1 PRKCSH PYCR2 RPS15A CD2AP LARS1 RCC2 VPS29 CALD1 SNTB2 DYNC1LI2 TUBA1B SCAMP3 RPL13A CCT2 CCDC92 SNRPB2 MKI67 HSPA4 CCT5 SNRNP70 DDX47 DBNL ZNF185 IGF2BP2 ACSL3 CUL3 TUBG1 MYCBP SYNGR2 AP2S1 SF3A1 PSMD12 EDC3 TUBB LRBA CRACD CAVIN1 SRP54 ACOT9 CCAR1 CC2D1A RAB5C DOCK7 RPLP1 PSMD8 PTRH2 NPM1 RPS14 SHMT2 TUBB6 AIMP1 USP10 LGALS1 DDX1 GLUD1 DSTN CCT3 LGALS3BP ACTA1 HNRNPF MICAL3 RAB35 SRSF3 ABRAXAS1 PAAF1 RER1 ACTR2 ACTN1 SRRT FLNC HSP90B1 EIF1AX LSM6 ARHGAP18 NEURL4 MYOF EFHD2 DNMBP EPB41 AFAP1 HIP1 TUFM ALDOA CAPRIN1 AP2B1 ARCN1 ZFAND5 TUBB4B VAT1 ARPC1B PFDN6 SUGT1 ZFAND2B HNRNPR GCN1 SCAMP1 ATP6V1G1 PPP4C EPCAM CACYBP RUVBL2 CLTC CSRP1 ADIRF RPA2 TPM3 LUZP1 LRCH1 EDF1 FUS SEC23B RPS17 CAPZA1 SNX2 DYNLL2 HECTD1 PFDN2 TFRC ATP1A1 PIN4 UBE2A GSTP1 RAB8A UBE3C SF3B4 ECPAS CKAP4 ERH CLTB PAWR ITSN2 HSPA8 HNRNPA3 PRMT1 GIT1 H3C15 VSNL1 ABHD10 C1QBP HNRNPD PLIN3 RAB6A TRA2B CEP78 DNAJA1 TOLLIP SERBP1 ACTG1 CTTN EIF4G1 SH3GLB2 HNRNPL H2AC14 SF3B5 RPL15 PCBP1 RPL26 PSMC4 UQCRC2 NCKAP1 RPL35A KPNB1 NPLOC4 DNM2 PYCR1 UBAP2L MATR3 SH3GL1 FAM91A1 EIF2S3 BTBD1 OSBP TTC1 RPS21 OGDH MICALL2 RPS28 POLR2H NISCH SERPINH1 GCC2 DDB1 RRBP1 TRIM38 LMNB2 RPS9 GOLPH3 RB1 UFD1 PRPF4 EIF3G MRPL12 CANX ACTR3 AP1M2 SNRPC YTHDF2 IMMT HNRNPC SLC25A1 PLS1 TMED10 SYNCRIP RAB21 PSMD2 RPA1 BZW2 PDIA6 HNRNPA0 POMP RAB2A PSMA5 UBR4 KANK2 CCT6A SLTM SRSF2 RAP1B CNOT9 PSMB7 CDC37 DYNC1H1 WDR1 YBX1 BTBD2 ZNF622 CCT8 SDHA SET PSMD13 STIP1 GEMIN5 XRCC5 APEX1 TECR RHOA EIF3J ACLY M6PR EPN2 RPL24 COX7A2 EPHA2 RPL27A ESYT1 HSPA9 SRP9 EWSR1 PSMD9 LUC7L3 PCBP2 PDCD6 NDRG1 ETF1 EIF3F HERC2 SF3A3 YWHAB CYB5B DECR1 SNU13 FASN PSMC6 TSLIG3B NXF1 CDC42EP4 FKBP3 NUP98 CAPZB ANXA6 HSP90AB1 HSPD1 CHD4 PSMA2 STRAP SIPA1L1 BAG6 SUMO2 SNRPG ITPR3 HNRNPLL GIPC1 TCF25 RAB10 ANXA4 BANK1 CRIP2 RPS19 PDAP1 MISP PSMD10 CSNK2A1 PTGES2 GSTO1 APOBEC3C VARS1 EIF3K SUB1 GAPDH FSCN1 RARS1 SLC3A2 HLA-A AP1B1 CAPNS1 RPL36 H2BC13 SRPK1 PUF60 PPM1G PSME2 SUSD2 INF2 CPNE3 PTPN2 PEF1 ENAH KHDRBS1 MRPL53 RPS6 VPS35 YWHAE COPS4 EIF1 RFC3 MAP1LC3B CNP ANLN GNB1 HLA-C PVR GANAB CAPN1 RPAP3 COPB1 GMNN PSMC3 PTMS PABPN1 ADRM1 HMGA1 EIF4B COPE POLR2B SF1 BABAM1 AP2A2 SLC2A1 ILF3 DYNLL1 SMARCA5 HSPA12A TOMM70 CLTA ADD3 SF3B2 ST13 RTCB SKP1 MCM3 SPTAN1 ARFIP2 SNX5 NONO EIF3E ATXN10 DCTN1 ITCH EPB41L2 H1-2 PPP1CC S100A6 PRPF19 MYL6B SYAP1 EPN1 SF3B1 HMGB1 RPL11 BUB3 BUB1 BAG2 RPS20 CALU LRRC59 ZNF207 LARP4B RPLP2 AIMP2 RBM8A RPL9 METAP2 UQCRC1 PSMD11 S100A16 RPL5 RTN3 AP3D1 PLEKHG3 ZFR FBL DLG1 EEF1B2 RUVBL1 UNC45A ARF1 VPS26A G3BP2 PSMB9 PSMA1 BZW1 AVL9 TRAF2 HK1 SNRPA1 PHB1 PSMG4 DDX5 YWHAG ELOC FLII RPL21 SNX1 RPL38 RPS3A KTN1 POLR1C RCN1 CDC42 CAMK2D SEC11A TRIOBP NPEPPS FDX1 RPLP0 STX12 MAP3K7 RANGAP1 MINDY3 PPP1R12A UBQLN4 SRSF6 ACIN1 TPM1 ITGB4 ACTR1A ATP1B3 EIF5A RPS2 UBE3A RPL23 MACF1 CDCP1 TRAF6 EPS15L1 PRPF8 GOLGA2 PRDX3 ADD1 PSMA4 RPS26 RPA3 XRCC6 EIF4A3 VDAC1 VPS13C VCP HPCAL1 SMNDC1 IPO5 CTNNA1 NASP SRRM2 U2AF1 USP37 USP25 PPP2R1A SRSF7 RPL22L1 SPTLC1 TPM4 ELAVL1 ARL6IP5 EIF3H RAB1B COPS3 U2AF2 PDS5A HSD17B4 SLC7A5 NUCLEOLIN CSNK1A1 PGRMC1 PPP1CA BRCC3 SPATS2L NBR1 TIFA CSRP2 PSMC5 CCAR2 ZC3H15 CAPN2 SNX3 XRN2 ARPC2 USP28 PSMD4 USP13 SNX27 SFXN1 EEF1A2 HSP90AA1 NIPSNAP2 DCTN4 CAV1 TXNL1 HNRNPM MRPL10 RPSA MPRIP MAD1L1 MYO1B MYO1C SACS STAU1 COPA PRDX1 STK25 SFN RAB14 AKIRIN2 RPS16 DSG2 ATXN3 MAP4K4 RPL8 EIF3I PABPC4 VPS26B PDLIM7 COPG1 TUBA1C RPS8 SRP14 RBM3 IST1 TXNDC5 COPS2 FLNB SMC3 THRAP3 ESPN EPS8 PSME1 ITPRID2 POLR2E EIF5B GLG1 PRKACA BCCIP NIPSNAP1 RPL32 HNRNPA1 RPL6 HYOU1 DLST EIF3D ITGB1 RPS12 HADHA RPL36AL RPL17-C18orf32 LGALS3 ZNF525 RPL10 EIF4E NDUFAB1 KIAA1671 RAB7A RPL23A SRP68 PSMC2 TPD52L2 AP3B1 CDK1 EZR S100A14 CLIC1 MTHFD2 VAPA HDAC2 PDLIM1 DRG1 PSME3 USP14 LUC7L2 DNAJA2 MYH10 EIF6 DCD DDX6 RPL18 RPL13 CORO1B IRF2BPL GLRX3 SLC38A2 BID MAP7D1 RBM4 FAM3C HIP1R MYO18A PPP1R12C LMNB1 PDIA3 PPP1CB ATP5F1B RPS25 RGPD5 PSMD5 FLNA CNPY2 EXOSC10 DDX3X DBN1 PSMA3 CCT4 CPNE7 FAF1 MSN SSR4 SEC24C SEC22B ARHGEF7 PPL H2BC26 RANBP2 SLC25A6 ATP5IF1 EPRS1 SUMO1 BTF3 DDX39A CNOT1 IMPDH2 PSMC1 REEP5 GPS1 HADHB EEF1G SNRPD1 PSMD3 HNRNPA2B1 LDHA RTRAF ANXA2 CD44 RPL22 AP2A1 MRPS2 UPF1 RFC4 FAM120A LRPPRC ANP32A CUEDC2 PDP1 VASP NUMA1 SPTBN1 COTL1 RPL4 ANXA11 ACADVL TPD52 RBBP4 RACK1 CAPZA2 TOM1 CEP85 DCTN2 SARNP MAP4 SMU1 COPS7A PSME4 NME2 PTK7 HCFC1 CNN3 POR GSN CKB CTTNBP2NL BCLAF1 PA2G4 PSMG3 ARPC5L COPS8 NAP1L4 PTMA RAB11B DHCR24 PHB2 TPT1 RPL37A SNRNP200 KPNA2 NEBL TPM2 GTF2F1 KCMF1 S100A4 BSG PRRC2A TRIM25 CPT1A UCHL5 SNX9 EIF3L HDAC1 TSR1 LMNA RPL35 RPL3 MAPRE1 ILF2 NDE1 ABCE1 TAB2 TOM1L2 RBM14 SEC23A SCP2 TARDBP PHGDH BABAM2 LASP1 TJP2 CCDC124 TWF1 PCYT1A ATL2 SYNE2 LDHB PPP1R9B SLC1A5 RPS27 IL18 FEN1 SRPRB VPS33B CTNNB1 AP1G1 RPS4X AHNAK PPIB PSMD1 CEP131 CAPG RPL19 USO1 AIF1L RPL18A MYL6 XPO1 SAFB PRKDC CKAP5 SLC7A1 BCAP31 LRRC47 ATL3 VAMP3 ALDH3A2 CNN2 RCC1 HNRNPU EPS8L2 RPS11 SEC61B ATP5PB CORO1C ANO6 TRAPPC3 EFTUD2 EIF3B CALR RFC2 SNRPN PLEC UBA1 RPL14 BANF1 RPL7 TCERG1 SCD ARPC3 CNOT12 LARP1 ELOB EEF2 RPS15 DDX46 SRP72 MRPS23 CHTOP TBCK RPL7A SGTA TRIM28 COPZ1 PRKAR2A CAP1 CDC5L RPS7 AP1M1 SNRPD2 P4HB USP39 LIMA1 KEAP1 CC2D1B HSPB1 ABLIM1 RPL30 ABL1 TJP1 CBX3 FDPS PICALM PSMD14 VDAC2 YWHAZ PCM1 S100A10 EEF1D PTGES3 HMGB2 FXR1 LYAR ATP5PO DOCK6 DNAJB1 PTBP1 SEC23IP PRRC2C SNRPD3 POLDIP3 HSPA5 USP7 ATP2A2 SVIL EIF3C MYO1D AP3S1 CIRBP CFL1 MAT2A YWHAQ TIMM44 RPS3 ESYT2 DHX9 TXNDC12 ALYREF PSMD7 GTF2I SLC25A11 EIF2S1 UIMC1 FKBP4 DNAJC8 ERC1 RPS13 MYL1 COPS7B CTNND1 ANXA7 RPN1 RPL31 RDH11 LAMTOR5 RAVER1 TMPO LMO7 PSMB5 DDX39B RPS24 TAF15 HSPH1 DIAPH1 ATP5F1D ACAT1 SNRPF MYO6 KRT18 PEAK1 EDC4 BAIAP2 PDLIM2 HNRNPAB SF3B3 SMC4 CYFIP1 KLHL23 PSMB2 RPS5 IQGAP1 CSE1L IARS1 ATXN2L SLC25A5 MAGEB2 FDFT1 TAX1BP1 DECR2 MSI2 TLN1 LRRFIP1 ARPC4 PITHD1 HSPA1B PPP4R1 CSNK1D REEP6 RAN PSMB6 WRNIP1 WDR5 SRGAP2 EIF3A STAT3 VCPIP1 ANP32B SQSTM1 CYB5R3 MYH14 PDIA4 FARSB AKAP12 ARL8B MYL12A CORO2A FXR2 EVPL PARP1 GNB2 NACA TMOD3 PABPC1 DNAJB6 PSMA7 LRRFIP2 RAI14 STX7 COPS6 RPS10 FKBP15 MYO5C ARPC5 RPN2 COX4I1 PPP2CA NUP155 DYNC1LI1 UACA GTF3C3 ARF4 RPL27 SLC25A3 PALM2AKAP2 USP15 PPP1R18 YWHAH DDX17 NEDD8-MDP1 PSMA6 RAE1 CAD CCT7 HNRNPH3 ANXA3 TCP1 CHMP4B SCFD1 POLR2L PLS3 HUWE1 NDUFS1 UBQLN1 CAND1 CLINT1 STAT1 ABCF2 ATP5PD COPB2 COX5A EPS15 HMOX2 RPL34 LRCH3 PRPF6 NMT1 H4C1 YBX3 RPS18 ANXA1 CCDC6 SLIRP POP1 MYH9 AHSA1

Column: 41467_2020_19783_MOESM6_ESM.xlsx-HCT_Proteasome-Unnamed_24
Caption: out by an affinity purification strategy targeting the RP protein S5a (human gene name PSMD**4**)  Supplementary Data 4
Genes (65): GLUD2 EIF1AY H1-4 CSNK1A1L LUC7L RAB2B EEF1E1 SNRPB MYL12B SPECC1L H2AC12 EIF5AL1 TUBG2 MYL3 CSNK2A3 GNB4 RPL26L1 ACTC1 NEDD8 RHOC TUBA4A EIF2S3B HPCA HSPA1A CDK2 EIF3CL SRGAP2C RPL17 RAB11A ARL8A TUBB4A UBE2NL SRSF4 PPP2CB ZNF468 SETSIP EIF1B H2BC21 RBMXL1 MAP1LC3B2 RAB6B RAP1A SAFB2 SMARCA1 RPL36A-HNRNPH2 RPS27L APOBEC3D UBA52 ARPC4-TTLL3 H2BC14 ARF3 RBM4B MAGOHB HNRNPA1L2 CYFIP2 STK24 PRKACB DLG2 H3-4 DDX3Y CSNK1E VAMP2 U2AF1L4 PCYT1B CHD5

Column: 41467_2020_19783_MOESM6_ESM.xlsx-HCT_Proteasome-Unnamed_25
Caption: out by an affinity purification strategy targeting the RP protein S5a (human gene name PSMD**4**)  Supplementary Data 4
Genes (16): ACTG2 H1-3 CDK3 EIF5A2 H2BC3 H2BC15 MAP1LC3A APOBEC3F SRGAP2B STK26 RPL36A H3-3A ARF5 H2AJ UBB ZNF765

Column: 41467_2020_19783_MOESM6_ESM.xlsx-HCT_Proteasome-Unnamed_26
Caption: out by an affinity purification strategy targeting the RP protein S5a (human gene name PSMD**4**)  Supplementary Data 4
Genes (7): ZNF701 H2BC9 ACTA2 H3C1 H2BC17 H2AC20 UBC

Column: 41467_2020_19783_MOESM6_ESM.xlsx-HCT_Proteasome-Unnamed_27
Caption: out by an affinity purification strategy targeting the RP protein S5a (human gene name PSMD**4**)  Supplementary Data 4
Genes (5): H2BC18 H3-5 H2BC11 H2AC18 ZNF813

Column: 41467_2020_19783_MOESM5_ESM.xlsx-proteinGroups_filtered_m1-Gene_names
Caption: and the double mutant20, and confirmed the expected interaction patterns by IP (Supplementary Fig. **3**)  Supplementary Data 3
Genes (595): CAND1 DDX18 DNAJC16 CCAR2 ACTN1 UNC45A DHX30 SON TLN1 TUBGCP2 GCN1 DDX20 PDCD6IP ACTN4 SCFD1 PRIM2 PRPF8 LMNB1 RPA1 SMC4 RCN2 ERCC6L YKT6 RANGAP1 RPS19 PTPN23 HSPD1 PCBP2 FANCI CANX XRN2 RAD21 ELP1 NELFB SIN3A HSP90AB1 PRPF19 EEF1D SLC25A13 TUBB6 FBL RAD50 NUP133 USP19 FXR1 RPS17 RPS3 CTPS1 UFL1 USP39 SMU1 EIF3F UMPS GAPVD1 KDM1A HNRNPAB GTF2I ALDOA PCBP1 HACD3 CBS DCD SNRNP200 ILF3 DNAJC13 RPL34 IGF2BP1 CCT7 DNAJB6 EPB41L2 AGK C1QBP LARS1 ERAL1 DDX21 AP2B1 PSMD12 TIMM44 ASCC3 SLC3A2 CCT5 NOL11 EIF3D TRIM28 TNPO3 WDR12 RPS11 PRKAR2A NUP205 RPL31 IPO4 BRIX1 MCM6 RPS23 TRIM33 TCP1 HSPA8 DDX41 ADD1 BAG5 RBBP4 TXNDC5 XPOT NAP1L4 SRSF7 MTOR FASN NONO HSPA4L EIF4G1 TIMM50 SSRP1 CNP USP24 CSNK2B PRMT3 SRP68 GART TUBGCP3 IRS4 SF3B2 FUBP3 COPA SCRIB EMD POLD1 HELLS MCM4 RPN2 PLRG1 KARS1 DNM2 DDX46 RPS5 PDXDC1 COPB1 HSPA5 SNRNP40 PSMB1 MYH10 RPL23A HNRNPL CHERP PYCR2 DDX39B EXOSC10 PRDX6 KIF2A CRNKL1 ACBD3 EDC4 PPP2R1A IPO8 TBL3 PELP1 APPL1 IQGAP1 EIF3G NCKAP1 NUP160 CUL4B RUVBL1 PSMD1 SART3 USP9X SFPQ DNM1L AP1M1 CIP2A PPP6R3 RPS16 UBA1 STIP1 PSMD13 TTLL12 XRCC5 TNPO1 POLA1 TRAP1 NAP1L1 TP53 DLAT CPSF3 ABCD3 ZW10 LRRC40 NUP98 RPL27A PSMD7 RPL7 SUPT16H COPZ1 IDH3A RPL15 PUF60 NOP2 VPS35 XPO1 RPS2 BAG6 HNRNPF CDK1 PRKDC TTN ADAR VIM MTREX HNRNPUL1 NDUFS1 MAGED2 PDIA6 PRPF6 CARM1 ACTR1A NELFCD GNL3 ESYT2 POLR2B DSG2 VAPA PDS5A SRSF9 CACYBP YWHAQ RIF1 RCC2 SF3B4 PTBP2 TECR CCAR1 PYCR1 KIF11 EEF2 HSPB1 EIF3H SUPT6H HSD17B10 NCAPG RPL8 YWHAG HSPA2 YWHAE IDH3B MYBBP1A CSDE1 PSMD14 DKC1 AIMP2 SSB ACADM CCT2 NUP155 IMMT ALDH3A2 SAMM50 UBE2O AP1G1 UPF1 ATP5F1B CLINT1 CAP1 PHB1 EML4 SPTBN1 ELAVL1 LRPPRC SEC24C ECPAS CDC73 ASNS PRPF4 MKRN2 RANBP2 AHSA1 MAT2A IRAK1 PSMC5 EIF4G2 FUS WDR26 EIF3L NAMPT DHX9 RPL12 USO1 XRCC6 CCT3 SPAG9 ACACA SEC31A AIMP1 DNAJC7 RRM1 SNRPA1 SYNCRIP COG7 SNX2 PSMD3 HUWE1 TUFM EPRS1 HNRNPDL RPL4 RPF2 CCT8 CDC5L AIFM1 MRE11 GTF3C3 SLC25A5 EIF5B AP3D1 NUP153 SRSF1 NUDC G3BP1 NCAPD2 RPS4X ILF2 P4HB HNRNPD LMNA LBR CHCHD3 CLTC PSMD11 DYNC1LI1 GPS1 CPSF7 RNH1 HDAC2 DCTN1 SLC25A3 PSMD8 DIS3 DNAAF5 SKIC2 RTRAF NOP58 TOP2B FLNB CCDC117 UBA5 IPO9 FLNA RPS3A HEATR1 AP3B1 HADHA HADHB GEMIN4 CHD4 HNRNPM MDN1 FAF2 CCT6A AARS2 DNAJA1 SMARCA5 SMC1A HECTD1 RPL27 DHX15 RPL17 RPL7A ATXN10 LMNB2 WDHD1 FKBP8 STAT3 TBC1D15 NUP107 WDR3 ARCN1 NOC4L RPS8 PARP1 RPL21 PSME3 SF3B1 DDX1 ANKFY1 FKBP4 TBC1D4 DDOST RIC8A RPN1 RPS13 STRAP LAS1L DDX17 THOC2 RPL10A IPO7 RPL23 RPS7 EIF2S1 DNAJB5 LRBA PSMD2 RARS1 WRNIP1 AP1B1 CKAP4 SMC3 DIAPH1 USP5 KHDRBS1 MTA2 NUP85 GMPS DNAJC10 TMPO CAD U2AF1 NCBP1 RPL24 LRRC59 RPS18 RUVBL2 SUGP2 LRRC47 CLASP2 NAT10 CKAP5 EIF3I NUP210 NAA15 STAG2 ADD3 YWHAZ MAP2K7 HDAC1 TCERG1 SCYL2 AGAP3 PWP2 WDR77 COPG1 NOP56 SEC23IP TRMT1L CSE1L CNOT1 SMC2 KPNA2 RPL3 COQ8A CSTF3 CDC37 UBR4 RRM2 RACK1 DNAJA2 BAG2 RPL10 PSMD6 SEC23A TARS1 RPS25 PSMC3 SF3B3 NEK9 SRSF10 ETF1 PKM CTNNB1 HSP90AA1 MTHFD1 HNRNPA0 SPTAN1 GEMIN5 PHGDH MCM2 EIF4A3 USP10 BCAP31 NUP93 NUDT21 API5 RPRD1A ZC3HAV1 TELO2 HNRNPH1 DARS1 ATP5F1C GRWD1 EIF3E STAU1 NTPCR IFT172 RPL9 GBF1 FAF1 ZNF326 PKN2 FOXK1 COPB2 RPS9 PSMC4 RPL5 HNRNPR PES1 RPL14 SERPINH1 EXOC4 HSPA9 PDCD11 ATP6V1A PAICS DYNC1H1 DDX5 SYMPK IARS1 ESYT1 PHF6 HAT1 TRA2B DNAJB12 WDR18 CTR9 TRIP13 DNAJB1 MAP2K2 ACLY IPO5 TUBB ATP2A2 HSP90B1 ATP5PB PSMC1 HSPA4 POLR2A RPS24 RBM33 HSPH1 RBM14 VDAC1 EIF3A BCAS2 HYOU1 PUM1 BUB3 PLS3 HSD17B4 PSMC6 GTF3C5 LONP1 NUP188 DDX6 WDR75 PGAM5 CCT4 SACK1H MSH2 MCM5 COPG2 MCM7 RPL18A RAB7A PPP4R3A PSMC2 NKRF NUP214 KPNB1 SNRPA MLF2 DDB1 HNRNPA3 HNRNPK EFTUD2 PDHB EIF3B MCM3 UBE3C CUL1 IPO11 VARS1 PNN DDX52 TFRC RALY DNAJB4 XPO5 NUP62 DYNC1I2 SAMHD1 VCP USP7 SND1 PLEC GTPBP4 NSF TRA2A RBM39

Column: 41467_2020_19783_MOESM5_ESM.xlsx-Chaperones_and_co-chaperones-Gene_names
Caption: and the double mutant20, and confirmed the expected interaction patterns by IP (Supplementary Fig. **3**)  Supplementary Data 3
Genes (26): HSPA8 HSP90AB1 DNAJB1 HSP90AA1 HSPB1 DNAJB12 DNAJC13 AHSA1 DNAJC16 DNAJA1 HSPA5 CDC37 BAG5 BAG2 DNAJC10 HSPA4 HSPA2 BAG6 DNAJC7 HSPA4L DNAJA2 DNAJB5 HSPH1 HSP90B1 DNAJB6 DNAJB4

Column: 41467_2020_19783_MOESM5_ESM.xlsx-Ubiquitin_related_enzymes-Gene_names
Caption: and the double mutant20, and confirmed the expected interaction patterns by IP (Supplementary Fig. **3**)  Supplementary Data 3
Genes (17): HUWE1 UBR4 USP10 MKRN2 UFL1 UBE3C UBA1 UBE2O USP7 RANBP2 USP9X UBA5 USP24 TRIM33 HECTD1 USP19 USP5

Column: 41467_2020_19783_MOESM5_ESM.xlsx-Proteasome_related-Gene_names
Caption: and the double mutant20, and confirmed the expected interaction patterns by IP (Supplementary Fig. **3**)  Supplementary Data 3
Genes (19): PSMC1 PSMC3 PSMD6 PSMD12 PSMD11 PSME3 PSMD7 PSMC2 PSMD8 PSMC6 PSMC4 PSMD1 PSMD14 ECPAS PSMB1 PSMD13 PSMD2 PSMC5 PSMD3
